Paper: PMC8500958
Source: Rummagene, which extracts columns of genes from supplementary tables. Genes are given as human symbols even where the study used another organism, and not in the table's order.

Column: JCMM-25-9306.nxml--Gene_name
Caption: A total of 78**1**  The 129 DEPs with a potential role in pathogenesis and progression of tumoursHRH1HSPA6IL36RNITIH3ITIH4JAGN1KIAA1324MED15MELKMFAP5MGLLMYH1MYST3NQO2NR2F6PBLDPDE4DIPPDGFRAPLD1RFFLRGS12S100A8S100A9SAV1SEPP1SEPT7SERPINA3SERPINA5SERPINB1SERPINB8SERPIND1SF1SIRT7SLC9A3R1TBX2TFTIMELESSTMOD1TMPRSS11ADUSP7 (MKPX)CDC20SRD5A3SLC1A5CKS2LIMA1NOMO1MMP3
Genes (46): ALDOB AMBP CASP12 GREM1 CA4 GSTA2 CD59 HPR DPP4 APOD CERS4 DMKN C9 ABLIM3 FZD10 H3-3B CD5L C6 GSTA1 FPR1 AOC1 DPEP1 GNB1 DCHS1 BTD ARHGAP32 GMPR AOX1 DAAM1 CLU H1-2 ACTG1 HABP2 CRISP3 GPX3 BHMT DMTN GSN CRABP1 EMB F10 CCNL1 CFI HMGN5 ECM1 CP

Column: JCMM-25-9306.nxml--Gene_name_1
Genes (45): SIRT7 PDGFRA ELAPOR1 CKS2 HRH1 NHERF1 ITIH3 HSPA6 SERPINB8 PBLD SRD5A3 MFAP5 MED15 ITIH4 SELENOP MYH1 NQO2 S100A8 RFFL MGLL PDE4DIP TMPRSS11A SLC1A5 SERPIND1 SERPINA5 S100A9 SERPINA3 TBX2 TIMELESS TF NOMO1 SERPINB1 NR2F6 IL36RN SEPTIN7 LIMA1 CDC20 MELK KAT6A JAGN1 TMOD1 MMP3 SAV1 RGS12 SF1
